Source: Rummagene, which extracts columns of genes from supplementary tables. Genes are given as human symbols even where the study used another organism, and not in the table's order.

Genes (36): AIF1L, AKAP8L, AMPH, CHGB, CHST6, CORT, DAAM2, DYNC1I1, DYSF, EDN1, ELMOD1, FMC1, GFAP, GNG3, KCNN3, MBP, MOBP, MSN, NAV2, NPY, P2RY12, PAQR6, PIEZO2, RGS4, RGS7BP, RYR2, SDC4, SEPTIN4, SLC32A1, SST, TAC1, TCEAL6, TSHZ2, TTC14, TUSC3, ZCCHC12
Column: nihms315560.nxml--Gene
Caption: SNAP25, a BDNF-regulated gene member46 of the SNARE complex, also observed downregulated in MDD47 (**Table 3**)  Expression profile of BDNF- and GABA-related genes in MDD subject compared to BDNFHZ and BDNFKIV-KO miceAlr, average log ratio (MDD/control, BDNFHZ/WT and BDNFIV-KO/WT). All unadjusted p-values in Array analyses were obtained after RIM analyses, except (#) was obtained by Wilcoxon TestBDNF-dependentTAC1RGS4NPYSSTCORTSNAP25Other GABA markersCALB2GAD1GABRA1PVALBSLC6A1 (GAT-1)

Genes (10): CALB2, CORT, GABRA1, GAD1, NPY, PVALB, RGS4, SNAP25, SST, TAC1
Column: nihms315560.nxml--Unnamed_0

Paper: PMC3237836
